Source: Rummagene, which extracts columns of genes from supplementary tables. Genes are given as human symbols even where the study used another organism, and not in the table's order.

Genes (201): ABCC4 ABCG2 ACKR1 ACP1 ACSL6 ADIPOR1 AGO2 AHSP AKAP19 ALAS2 ALDH5A1 ANK1 ANKH ANKRD9 ARHGEF12 ASCC2 BAG1 BBOF1 BCL2L1 BLVRB BMP2K BNIP3L BPGM BRAF BTG1 C9orf78 CA1 CA2 CALR CARM1 CDC34 CDKL1 CDKN2C CHPT1 CISD2 CITED2 CLIC2 CR1L CREG1 CTNNAL1 CUL4A CYBRD1 DCAF10 DCAF12 DCUN1D1 DMTN DPCD DPM2 E2F2 EIF2AK1 ELL2 ELOVL6 EMC3 EPB42 FAXDC2 FBXO9 FECH FGFR1OP2 FHL2 FKBP1B FLCN FOXO3 FRMD4A FUNDC2 GCLC GLRX5 GLUL GMPR GNAS GPR146 GSPT1 GUK1 GYPA GYPB GYPC GYPE HAGH HBD HBM HBQ1 HEBP1 HEMGN HEPACAM2 HMBS HPS1 ISCA1 ITLN1 JAZF1 KANK2 KAT2B KCNH2 KDM7A KLC3 KLF1 KRT1 KSR1 LGALS3 LYL1 MAN1A1 MBNL3 MIMS2 MKRN1 MOSPD1 MPL MPP1 MXI1 MYL4 NATD1 NEDD4L NFIA NFIX NINJ2 NME4 NPRL3 ODAD4 OPTN OSBP2 PAQR9 PBX1 PCGF5 PCTP PID1 PIP4K2A PIP5K1B PITHD1 PLEK2 PLEKHG3 POC1B POLR1D PPM1A PPP3R1 PRDX2 PRDX6 PSMF1 RAB2B RAP1GAP RBM38 RBX1 RCOR3 RGCC RHAG RIOK3 RNF10 RNF11 RPIA RUNDC3A SEC62 SELENBP1 SELENOK SESN3 SETX SFRP2 SHLD1 SIAH2 SLC14A1 SLC1A5 SLC25A37 SLC25A39 SLC2A1 SLC38A5 SLC4A1 SLC6A8 SLC7A5 SMIM5 SNCA SNX3 SRRD ST13 ST6GALNAC4 STMP1 STOM STRADB TAL1 TCF3 TCP11L2 TENT5C TESC TFDP1 TGM2 TMCC2 TMEM86B TMOD1 TNS1 TPGS2 TPM1 TRAK2 TRIM10 TRIM58 TSPAN5 TSPO2 UBE2H USP12 VCF1 WDR26 WDR45 WNK1 YBX3 YOD1 YPEL4 ZDHHC2 ZFAND5
Column: aging-13-203619-s001.xlsx-Sheet1-Supplementary_Table_1_All_of_gene_symbols_in_green_module
Caption: Totally green module contained 217 genes (as shown in **Supplementary Table 1**)

Paper: PMC8544335
